Paper: PMC8148540
Gene lists read by software from the paper's tables and supplementary files (Rummagene). Names were converted to human gene symbols, whatever the organism studied; row order is not kept.

Column: animals-11-01330.nxml--Unnamed_0
Genes (5): CFTR, CP, DMPK, NRG1, OCA2
